Paper: PMC12295306
Gene lists read by software from the paper's tables and supplementary files (Rummagene). Names were converted to human gene symbols, whatever the organism studied; row order is not kept.

Column: ijms-26-06829.nxml-Table_4-Log2FC
Genes (51): BUB3 PSME3 PCNA IGLL5 UBE2S FGB CDCA8 ITIH2 HBD SERPINF1 AHSG POLR2G GSN MT-ND4 C4BPA ITGB1 CTNNA1 F10 CCNB1 HBE1 NDUFA11 UBE2E1 RANGAP1 COX6C RFC2 ALB SERPINA7 POLR2E CDK1 HDAC1 LCAT CDC27 MT-CO2 MAPK14 ALG6 CDK4 COX7C PRC1 PPP1R14B AFP POLR2H NUP62 MAD2L1 SRPK2 MAP2K4 TF SAMM50 RFC1 NNMT TYMS CLEC11A
